Paper: PMC12586583
Source: Rummagene, which extracts columns of genes from supplementary tables. Genes are given as human symbols even where the study used another organism, and not in the table's order.

Column: 41598_2025_22478_MOESM1_ESM.xlsx-Sheet1-driver
Genes (236): ABCC1, ACADSB, ACO1, ACSF2, ACSL1, ACSL4, ACVR1B, ADAM23, AEBP2, AGPAT3, AGPS, ALOX12, ALOX12B, ALOX15, ALOX15B, ALOX5, ALOXE3, AMN, ANO6, AQP3, AQP5, AQP8, ATF3, ATF4, ATG13, ATG16L1, ATG3, ATG4D, ATG5, ATG7, ATM, ATP5MC3, BACH1, BAP1, BECN1, BID, BRD7, BRPF1, CARS1, CCDC6, CD82, CDCA3, CDKN2A, CDO1, CFL1, CGAS, CHAC1, CHP1, CIRBP, CLTRN, COX4I2, CPEB1, CS, CTSB, CYB5R1, CYBB, CYGB, CYP4F8, DCAF7, DDR2, DLD, DNAJB6, DPEP1, DPP4, DUOX1, DUOX2, EGFR, EGLN2, EGR1, ELAVL1, ELOVL5, EMC2, EPAS1, FADS1, FADS2, FAR1, FBXW7, FLT3, FOXO4, G6PD, GABARAPL1, GABARAPL2, GJA1, GLS2, GOT1, GPAT4, GRIA3, GSK3B, GSTZ1, HDDC3, HIF1A, HILPDA, HMGB1, HMOX1, HRAS, IDH1, IDO1, IFNA1, IFNA10, IFNA13, IFNA14, IFNA16, IFNA17, IFNA2, IFNA21, IFNA4, IFNA5, IFNA6, IFNA7, IFNA8, IFNG, IL1B, IL6, INTS2, IREB2, KDM5A, KDM5C, KDM6B, KEAP1, KLF2, KMT2D, KRAS, LCE2C, LGMN, LIFR, LIG3, LONP1, LPCAT3, LPIN1, LYRM1, MAP1LC3A, MAP3K11, MAP3K14, MAPK1, MAPK14, MAPK3, MAPK8, MAPK9, MDM2, MDM4, METTL14, MFN2, MIB1, MIB2, MICU1, MIOX, MLLT1, MMD, MTCH1, MTDH, MYB, MYCN, NCOA4, NDRG1, NOX1, NOX3, NOX4, NOX5, NR1D1, NR1D2, NRAS, OSBPL9, PANX1, PAQR3, PEBP1, PEX10, PEX12, PEX2, PEX3, PEX6, PGD, PGRMC1, PHF21A, PHKG2, PIEZO1, PIK3CA, POM121L12, POR, PPARG, PRKAA1, PRKAA2, PRKCA, PTEN, PTPN6, QSOX1, RPL8, SAT1, SCP2, SELENOI, SIRT1, SIRT3, SLC11A2, SLC1A5, SLC25A28, SLC38A1, SLC39A14, SLC39A7, SLC7A11, SMAD7, SMG9, SMPD1, SNCA, SNX4, SNX5, SOCS1, STING1, TAFAZZIN, TBK1, TF, TFR2, TFRC, TGFB1, TGFBR1, TIMM9, TIMP1, TLR4, TNFAIP3, TOR2A, TP53, TRIM21, TRIM26, TRIM46, TSC1, TTPA, ULK1, ULK2, USP11, USP7, VDAC2, WIPI1, WIPI2, WWTR1, YAP1, YTHDC2, YY1AP1, ZEB1

Column: 41598_2025_22478_MOESM1_ESM.xlsx-Sheet1-suppressor
Genes (196): ABCC5, ABHD12, ACOT1, ACSL3, ADAMTS13, ADIPOQ, AHCY, AIFM2, AKR1C1, AKR1C2, AKR1C3, AKT1S1, ALDH3A2, AR, ARF6, ASAH2, ATF2, ATF4, BCAT2, BEX1, BMAL1, BRD2, BRD3, BRD4, BRDT, CA9, CAMKK2, CAV1, CBS, CD44, CDC25A, CDH1, CDKN1A, CHMP1A, CHMP5, CHMP6, CISD1, CISD2, CISD3, COPZ1, CP, CREB1, CREB3, CREB5, DAZAP1, DECR1, DHODH, ECH1, ENO3, ENPP2, ETV4, EZH2, FABP4, FADS2, FANCD2, FGF21, FH, FNDC5, FTH1, FTL, FTMT, FURIN, FXN, FZD7, G6PD, GALNT14, GCH1, GCLC, GDF15, GLRX5, GOT1, GPX4, GSTM1, HCAR1, HELLS, HIF1A, HMOX1, HSF1, HSPA5, HSPB1, IDH2, IL6, ISCU, JUN, KDM3B, KDM4A, KIF20A, KLHDC3, LAMP2, LCN2, MAPKAP1, MARCHF5, MEF2C, MGST1, MLST8, MPC1, MS4A15, MT1G, MTF1, MTOR, MUC1, NCOA3, NEDD4, NEDD4L, NF2, NFE2L2, NFS1, NOS2, NQO1, NR4A1, NR5A2, NT5DC2, NUPR1, OTUB1, P4HB, PANX2, PARK7, PARP1, PARP10, PARP11, PARP12, PARP14, PARP15, PARP16, PARP2, PARP3, PARP4, PARP6, PARP8, PARP9, PDK4, PDSS2, PEDS1, PIK3CA, PIR, PLA2G6, PLIN2, PML, PPARA, PPARD, PPP1R13L, PRDX1, PRDX6, PRKAA2, PROK2, PROM2, PRR5, PTPN18, RARRES2, RB1, RBMS1, RELA, RICTOR, RPTOR, RRM2, SCD, SENP1, SESN2, SIAH2, SIRT1, SIRT2, SIRT3, SIRT6, SLC16A1, SLC3A2, SLC40A1, SLC7A11, SMPD1, SOX2, SQSTM1, SRC, SREBF1, SREBF2, SRSF9, STAT3, STK11, SUV39H1, TERT, TF, TFAM, TFAP2A, TFRC, TMBIM4, TMSB4X, TMSB4Y, TP53, TP63, TRIB2, TXN, TYRO3, USP11, USP35, VCP, VDAC2, VDR, ZFP36

Column: 41598_2025_22478_MOESM1_ESM.xlsx-Sheet1-marker
Genes (9): CHAC1, FTH1, GPX4, HSPB1, NFE2L2, PTGS2, SLC40A1, TF, TFRC
